Paper: PMC3967941
Source: Rummagene, which extracts columns of genes from supplementary tables. Genes are given as human symbols even where the study used another organism, and not in the table's order.

Column: pgen.1004189.s012.pdf-0-Gene
Caption: substitution rate (dN) was generally lower than the rate for synonymous substitutions (dS) (Supplementary **Table S2**)  Average non-synonymous/synonynomus substitution rate ratio (dN/dS).(PDF)  Click here for additional data file
Genes (33): BLMH IFI30 NRDC CALR ERAP2 LNPEP MARCHF8 CYBA BCAP31 CYBB CD74 CTSE CTSV ERAP1 NCF4 CTSS CTSG PSMB8 MR1 NCF1 CTSF CANX CTSL CTSD CD1D PSMB9 B2M NPEPPS NCF2 CD207 CTSB PDIA3 MARCHF1

Column: pgen.1004189.s012.pdf-1-PSMB10
Genes (10): PSME1 TAP2 PSMF1 PSME3 TAPBP PSME2 TPP2 THOP1 TAPBPL TAP1

Column: pgen.1004189.s011.pdf-0-Official_gene
Caption: Ib MHC molecules (see methods for details of gene selection criteria) (Figure 1, Supplementary **Table S1**)  List of analysed genes.(PDF)  Click here for additional data file
Genes (27): ERAP2 MR1 CTSB LGMN CTSG BLMH CD207 CYBB CALR CTSE CANX B2M CTSF BCAP31 CD74 CTSV LNPEP MARCHF1 CD1D CTSL CTSS ERAP1 IFI30 NCF1 MARCHF8 CYBA CTSD

Column: pgen.1004189.s016.pdf-0-Unnamed_0
Caption: PSME3 showed low diversity and SFS statistics in all populations (Supplementary Figure S5, Supplementary **Table S6**)  SFS-based statistics calculated over whole gene regions using data from the 1000 Genomes Project.(PDF)  Click here for additional data file
Genes (13): LGMN LNPEP ERAP2 CYBA IFI30 MARCHF1 CTSL CTSV MR1 ERAP1 CYBB MARCHF8 CTSS

Column: pgen.1004189.s016.pdf-1-NCF2
Genes (13): TAP1 PSMB8 NCF4 PSME1 PDIA3 TAPBP PSMB10 NRDC PSMF1 PSME3 PSMB9 PSME2 TAP2
